Paper: PMC11465824
Gene lists read by software from the paper's tables and supplementary files (Rummagene). Names were converted to human gene symbols, whatever the organism studied; row order is not kept.

Column: 12951_2024_2861_MOESM1_ESM.docx-0-Genes
Genes (9): CCL2, GPX1, GPX2, GPX3, GPX4, IL10, IL6, MRC1, PTGS2
